Gene lists read by software from the paper's tables and supplementary files (Rummagene). Names were converted to human gene symbols, whatever the organism studied; row order is not kept.

Genes (13): AKT1 CTNNB1 EP300 ESR1 HSP90AA1 JUN MAPK1 MAPK3 PIK3CA RELA SRC STAT3 TP53
Column: ao5c00914.nxml-2-name_of_target

Genes (8): BBS9 C12orf57 C2 C3 C4A C6 C7 TBL1XR1
Column: ao5c00914.nxml-3-name

Genes (16): AKT1 CCND1 CHUK IKBKB IKBKG MAP2K1 MAPK1 MAPK3 NFKB1 PIK3CA PIK3CB PIK3CD PIK3R1 RAF1 RELA TP53
Column: ao5c00914.nxml-4-name

Genes (1073): ABAT ABCB1 ABCC1 ABCC2 ABCC9 ABCG2 ABHD6 ABL1 ACACB ACE ACHE ACLY ACP1 ACR ACVRL1 ADA ADAM17 ADAMTS4 ADAMTS5 ADCY1 ADCYAP1R1 ADH1A ADH1B ADH7 ADORA1 ADORA2A ADORA2B ADORA3 ADRA1A ADRA1B ADRA1D ADRA2A ADRA2B ADRA2C ADRB1 ADRB3 ADSL AGER AGPAT2 AGTR1 AHCY AHR AKR1A1 AKR1B1 AKR1B10 AKR1C1 AKR1C2 AKR1C3 AKR1C4 AKR1E2 AKT1 ALB ALDH1A1 ALDH1A2 ALDH1B1 ALDH2 ALDH5A1 ALK ALOX12 ALOX15 ALOX5 ALOX5AP ALPG ALPI ALPL AMPD3 ANPEP AOC1 AOC3 AOX1 APEX1 APOB APOBEC3A APP AR ARG1 ASAH1 ASF1A ATG4B ATIC ATM ATP12A ATP5F1A ATP5F1B ATP5F1C ATR AURKA AURKB AVPR2 AXL BACE1 BACE2 BCHE BCL2 BCL2A1 BCL2L1 BDKRB1 BDKRB2 BHMT BIRC2 BLK BLM BMX BRAF BRD4 BRPF1 BRSK1 BTK C1R C5AR1 CA1 CA12 CA13 CA14 CA2 CA3 CA4 CA5A CA5B CA6 CA7 CA9 CALCRL CALM1 CAMK1 CAMK2A CAMK2B CAMK2D CAMK2G CAMK4 CAMKK2 CAPN1 CASP1 CASP3 CASP6 CASP7 CASP8 CASP9 CASR CAT CBFB CBR1 CCKBR CCL16 CCL2 CCNA1 CCNA2 CCND1 CCND3 CCR1 CCR2 CCR3 CCR4 CCR5 CCR9 CD38 CD69 CD81 CDC25A CDC25B CDC25C CDC7 CDH11 CDK1 CDK2 CDK4 CDK5 CDK6 CDK8 CEL CELA1 CES1 CES2 CETP CFD CHEK1 CHEK2 CHRM1 CHRM2 CHRM3 CHRM4 CHRM5 CHRND CHUK CILK1 CISD1 CLK1 CLK2 CLK3 CLK4 CMA1 CNR1 CNR2 COMT COQ8B COXFA4 COXFA4L2 CPA1 CPT1A CPT1B CPT2 CREB1 CREBBP CRHR1 CSF1R CSF2 CSK CSNK1A1 CSNK1D CSNK1G1 CSNK1G2 CSNK1G3 CSNK2A1 CSNK2A2 CTBP2 CTDSP1 CTNNB1 CTRB1 CTRC CTSB CTSD CTSH CTSK CTSL CTSS CTSV CX3CR1 CXCR1 CXCR2 CXCR3 CYP11B1 CYP11B2 CYP17A1 CYP19A1 CYP1A1 CYP1A2 CYP1B1 CYP24A1 CYP26A1 CYP26B1 CYP2A13 CYP2A6 CYP2A7 CYP2C19 CYP2C8 CYP2C9 CYP2D6 CYP3A4 CYP51A1 DAO DAPK1 DAPK3 DBH DCLRE1B DCTPP1 DDO DDX3X DGAT1 DHCR7 DHFR DHODH DNM1 DNM2 DNMT3B DPYD DRD1 DRD2 DRD3 DRD4 DRD5 DSTYK DUSP3 DUT DYRK1A DYRK1B DYRK2 DYRK3 DYRK4 EBP ECE1 ECE2 EDNRA EDNRB EGFR EGLN1 EGLN3 EIF2AK3 EIF4H ELANE ELAVL1 ENGASE ENPEP EP300 EPHA1 EPHA2 EPHA3 EPHA4 EPHA5 EPHA6 EPHA7 EPHA8 EPHB1 EPHB2 EPHB3 EPHB4 EPHX1 EPHX2 ERAP1 ERAP2 ERBB2 ERCC1 ERCC4 ERCC5 ERN1 ESR1 ESR2 ESRRA ESRRB ESRRG EZR F10 F12 F13A1 F2 F2RL3 F3 F9 FAAH FABP1 FABP2 FABP3 FABP4 FABP5 FADS1 FAP FBP1 FCER2 FDFT1 FDPS FFAR1 FGFR1 FGR FKBP1A FLT1 FLT3 FLT4 FOLH1 FOS FOXC1 FOXC2 FOXO1 FTO FUT4 FUT7 FYN G6PD GABRA1 GABRA2 GABRA5 GABRB1 GAK GATA3 GCGR GCK GFER GFPT1 GGPS1 GLA GLI1 GLI2 GLO1 GPBAR1 GPR183 GPR35 GPR88 GRIA1 GRIN2B GRK2 GRK6 GRK7 GRM1 GRM2 GRM4 GRM5 GRM6 GSK3A GSK3B GSR GSTA1 GSTP1 GUSB H2BC15 HCAR2 HCAR3 HCK HCRTR1 HCRTR2 HDAC1 HDAC10 HDAC11 HDAC2 HDAC3 HDAC4 HDAC5 HDAC6 HDAC7 HDAC8 HDAC9 HGFAC HIBCH HIF1A HIF1AN HIPK4 HMGCR HMOX1 HNF4A HPGDS HPSE HRH1 HRH2 HRH3 HRH4 HSD11B1 HSD17B1 HSD17B14 HSD17B2 HSD17B3 HSP90AA1 HSP90AB1 HSP90B1 HSPA1A HSPA4 HSPD1 HTR1A HTR1D HTR1E HTR2A HTR2B HTR2C HTR6 HTR7 HTT HUNK IARS1 ICAM1 ICMT IDE IDH1 IDO1 IGF1R IGF2R IGFBP1 IGFBP2 IGFBP3 IGFBP4 IGFBP5 IGFBP6 IKBKB IKBKG IL2 IL4 IL6 ILK IMPDH1 IMPDH2 INS-IGF2 INSR IRAK4 ITK JAK1 JAK2 JAK3 JUN KAT2B KCNA1 KCNA2 KCNA3 KCNA4 KCNA5 KCNA7 KCNB1 KCNC1 KCND3 KCNH2 KCNJ1 KCNK2 KCNK3 KCNK9 KCNMA1 KCNN1 KCNN2 KCNN3 KDM1A KDM2A KDM2B KDM3A KDM4A KDM4C KDM4D KDM4E KDM5A KDM5B KDM5C KDM6A KDM6B KDR KIF11 KIT KLF5 KLK5 KLK7 KMO KPNB1 LCK LDHA LDHB LDLR LGALS9 LHCGR LIG1 LIMK1 LIPE LNPEP LOXL2 LPAR1 LPAR5 LRRK2 LTA4H LTB4R LYN MAOA MAOB MAP2K1 MAP2K3 MAP2K6 MAP2K7 MAP3K12 MAP3K13 MAP3K14 MAP3K15 MAP3K5 MAP3K8 MAP4K2 MAPK1 MAPK10 MAPK12 MAPK14 MAPK3 MAPK8 MAPK9 MAPKAPK2 MAPT MAST1 MAX MB MBD2 MC4R MCL1 MDH1 MDH2 MDM2 MECP2 MELK MET METAP1 METAP2 MGAM MGLL MIF MITF MKNK1 MKNK2 MME MMP1 MMP12 MMP13 MMP14 MMP15 MMP16 MMP2 MMP26 MMP3 MMP7 MMP8 MMP9 MPG MPI MPO MSH2 MSH3 MSRA MT-ND1 MT-ND2 MT-ND3 MT-ND4 MT-ND4L MT-ND5 MT-ND6 MTNR1A MTNR1B MTOR MTRR MYC MYLK NAAA NAALAD2 NAT1 NDUFA1 NDUFA10 NDUFA11 NDUFA12 NDUFA13 NDUFA2 NDUFA3 NDUFA5 NDUFA6 NDUFA7 NDUFA8 NDUFA9 NDUFAB1 NDUFAF1 NDUFAF2 NDUFAF3 NDUFAF4 NDUFB1 NDUFB10 NDUFB11 NDUFB2 NDUFB3 NDUFB4 NDUFB5 NDUFB6 NDUFB7 NDUFB8 NDUFB9 NDUFC1 NDUFC2 NDUFS1 NDUFS2 NDUFS3 NDUFS4 NDUFS5 NDUFS6 NDUFS7 NDUFS8 NDUFV1 NDUFV2 NDUFV3 NEK1 NEK2 NEK4 NEK6 NEU3 NFE2L2 NFKB1 NGFR NISCH NLRP1 NLRP3 NME2 NMUR2 NOD2 NOS1 NOS2 NOS3 NOTUM NOX1 NOX4 NPC1L1 NPEPPS NPY5R NQO1 NQO2 NR0B1 NR0B2 NR1H3 NR1H4 NR1I2 NR1I3 NR3C1 NR3C2 NR4A1 NR4A2 NR5A1 NSD2 NTRK1 NUAK1 ODC1 OGA OPRD1 OPRK1 OPRL1 OPRM1 OXSM OXSR1 OXTR P2RX3 P2RX4 P2RX7 P4HA1 P4HB P4HTM PAK1 PAK2 PAK3 PAK4 PARG PARP1 PARP10 PARP14 PARP15 PARP2 PASK PAX8 PBK PCSK7 PDE10A PDE1B PDE2A PDE3A PDE3B PDE4B PDE4C PDE4D PDE5A PDE7A PDE9A PDF PDGFRA PDGFRB PDK1 PDK3 PDK4 PDPK1 PER2 PFKFB3 PFKFB4 PGA5 PGD PGF PGK1 PGR PHKG2 PHLPP2 PHOSPHO1 PIK3C2B PIK3C2G PIK3CA PIK3CB PIK3CD PIK3CG PIK3R1 PIK3R5 PIM1 PIM2 PIM3 PIN1 PINX1 PIPOX PITRM1 PKM PKN1 PLA2G10 PLA2G1B PLA2G2A PLA2G2D PLA2G2E PLA2G4A PLA2G4B PLA2G6 PLA2G7 PLAA PLAT PLAU PLEC PLK1 PLK4 PMM2 PNMT PNP POLA1 POLB POLH POLI POLL PON1 POR POT1 PPARA PPARD PPARG PRCP PREP PRF1 PRKAA2 PRKACA PRKCA PRKCB PRKCD PRKCE PRKCG PRKCH PRKCQ PRKCZ PRKD1 PRKDC PRMT3 PRMT5 PRP4K PRPF19 PRSS1 PRTN3 PSENEN PSMB1 PSMB2 PSMB5 PSMB8 PSMD14 PSMG3 PTAFR PTGDR PTGDR2 PTGER1 PTGER2 PTGER4 PTGES PTGS1 PTGS2 PTK2 PTK2B PTK6 PTP4A3 PTPN1 PTPN11 PTPN12 PTPN2 PTPN5 PTPN6 PTPN7 PTPRC PTPRF PTPRS PYGL QDPR QPCT QRFPR RAC1 RAF1 RARA RARB RARG RBBP9 RCE1 RCHY1 RELA REN RET RETN RGS4 RGS8 RHOA RHOB RIPK2 RNASEH1 RNF113A RNF113B ROCK1 ROCK2 RORA RORC ROS1 RPS6KA1 RPS6KA3 RPS6KB1 RPS6KB2 RXRA RXRB RXRG S100B S1PR1 S1PR3 SAE1 SAT1 SATL1 SBK1 SCARB1 SCD SCN10A SCN1A SCN2A SCN3A SCN4A SCN5A SCN8A SCN9A SCNN1A SELE SELL SELP SENP1 SENP2 SENP7 SERPINA6 SERPINE1 SGK1 SGK2 SHBG SIGMAR1 SIRT1 SIRT2 SIRT5 SLC13A5 SLC16A1 SLC16A3 SLC22A12 SLC22A3 SLC22A6 SLC22A8 SLC28A2 SLC28A3 SLC29A1 SLC2A1 SLC2A2 SLC2A3 SLC2A4 SLC33A1 SLC37A4 SLC47A2 SLC5A1 SLC5A2 SLC5A4 SLC5A7 SLC6A2 SLC6A3 SLC6A4 SLC6A5 SLC6A7 SLC6A9 SLC7A11 SLC8A1 SLC9A1 SMAD3 SNCA SNRK SOD1 SOD3 SORD SPHK1 SPHK2 SPR SQLE SRC SRD5A1 SRD5A2 SREBF2 SRPK1 SSTR3 ST3GAL3 ST6GAL1 STAT1 STAT3 STAT5A STAT6 STK17A STK17B STK26 STK3 STK38 STK39 STS SULT1A1 SYK TAAR1 TACR1 TACR2 TAOK1 TAOK3 TAS1R1 TAS1R2 TAS1R3 TAS2R14 TAS2R31 TBK1 TBXA2R TBXAS1 TCF4 TDP1 TDP2 TEK TERF1 TERT TGFBR1 TGM2 TH THRA THRB TINF2 TK1 TLR4 TLR7 TLR8 TLR9 TMIGD3 TMPRSS11D TNF TNFRSF1A TNK2 TNKS TNKS2 TNNC1 TNNI3 TNNT2 TOP1 TOP2A TP53 TPMT TRAP1 TRPA1 TRPM2 TRPM5 TRPM8 TRPV1 TRPV3 TRPV4 TSHR TSPO TSSK1B TSSK2 TTK TTL TTR TUBB1 TUBB3 TXK TYK2 TYMP TYMS TYR TYRO3 UBA2 UGT1A1 UGT1A10 UGT1A3 UGT1A6 UGT1A7 UGT1A8 UGT1A9 UGT2B15 UGT2B17 UGT2B4 UGT2B7 UGT3A1 UPP1 UPP2 UQCRB UTS2R VCP VDR VEGFA VHL WDR5 WDR77 WEE1 WNT3A WRN XBP1 XDH XIAP XPO1 YARS1 YES1 ZAP70 ZBTB18
Column: ao5c00914_si_002.xlsx-S1-P_trimera-targets-Unnamed_2

Genes (1682): A2M AATF ABCA3 ABCA7 ABCB1 ABCC1 ABCC2 ABCC3 ABCC4 ABCG2 ABCG5 ABHD8 ABL1 ACE ACE2 ACHE ACSM1 ACTA2 ACTB ACY1 ADA ADAM12 ADAM15 ADAM17 ADAM19 ADAM28 ADAMTS1 ADCY1 ADCY4 ADCY5 ADGRG6 ADH1C ADIPOQ AGER AHR AHRR AIF1 AIFM1 AIM2 AIMP2 AKR1A1 AKR1B10 AKR1C1 AKR1C3 AKT1 AKT2 AKT3 ALB ALDH1A1 ALDH2 ALDOA ALK ALOX5 ALPK3 ALX1 ALX4 AMY2B ANGPT1 ANGPT2 ANK3 ANKK1 ANKRD18A ANLN ANPEP ANXA1 ANXA2 ANXA5 AOC3 AP3M1 APAF1 APC APEX1 API5 APOA1 APOA4 APOB APOC3 APOE APOF AQP3 AQP4 ARAF AREG ARG1 ARHGAP5 ARL2 ARNT ASCL1 ASF1B ASMT ATF1 ATF3 ATG101 ATG7 ATIC ATM ATOH1 ATOX1 ATP11A ATP2A2 ATP6AP1 ATR AURKA AURKB AVEN AVP AVPI1 AXIN2 AXL AZGP1 B2M BACH1 BAD BAG1 BAG6 BAK1 BAP1 BARD1 BARX1 BARX2 BAX BBC3 BCL10 BCL2 BCL2L1 BCL2L11 BCL2L2 BCL6 BCL7A BCL9 BCLAF1 BDNF BECN1 BHLHE41 BID BIRC2 BIRC3 BIRC5 BIRC7 BLK BLM BMI1 BMP10 BMP2 BMP4 BMP5 BMP6 BMX BPI BPIFA1 BRAF BRCA1 BRCA2 BRD3OS BRDT BRIP1 BRS3 BRSK1 BSG BTC BTG1 BTK BTNL2 BTRC BUB1B BUB3 C11orf71 C14orf132 C1orf74 CA12 CA8 CA9 CACNA2D2 CADM1 CALCA CALML3 CAMK4 CAP1 CARD18 CASK CASP1 CASP10 CASP2 CASP3 CASP7 CASP8 CASP9 CAT CAV1 CAVIN3 CBR1 CBS CBX2 CBX3 CBX4 CBX6 CBX7 CCBE1 CCK CCKBR CCL18 CCL2 CCL5 CCN1 CCN2 CCN4 CCNA1 CCNA2 CCNB1 CCNB2 CCNC CCND1 CCND2 CCND3 CCNE1 CCNE2 CCNG1 CCNH CCNT1 CCNT2 CCR2 CCR3 CCR7 CD14 CD163 CD19 CD22 CD226 CD24 CD274 CD276 CD28 CD36 CD4 CD40 CD44 CD63 CD72 CD74 CD80 CD82 CD8A CD9 CDA CDC20 CDC25A CDC25C CDC42 CDC42BPB CDCP1 CDH1 CDH13 CDH2 CDK1 CDK12 CDK2 CDK4 CDK5 CDK6 CDK7 CDK9 CDKN1A CDKN1B CDKN1C CDKN2A CDKN2B CDKN2C CDKN3 CDSN CDX2 CDYL CEACAM1 CEACAM5 CEACAM7 CEACAM8 CENPF CERT1 CES1 CETP CFL1 CFLAR CFTR CHD2 CHD3 CHD4 CHD8 CHEK1 CHEK2 CHFR CHGA CHI3L1 CHKA CHRNA2 CHRNA3 CHRNA5 CHRNA7 CHRNB4 CHST15 CHUK CIMIP1 CIP2A CKB CLCA2 CLDN7 CLEC4M CLPTM1L CLTB CLU CMPK1 CNBD1 CNIH3 CNTF CNTFR CNTN1 CNTN6 CNTNAP2 COL18A1 COL1A1 COL22A1 COL4A2 COL4A3 COL4A5 COL4A6 COL6A1 COL7A1 COMT COPS5 CORO1C COTL1 COX11 COX17 COX19 COX5B COX6C CPE CPSF6 CRABP2 CREB1 CREBBP CRKL CRP CS CSF1 CSF1R CSF2 CSF3 CSNK1A1 CSNK2A1 CSNK2A3 CST6 CT83 CTAG1B CTAG2 CTCF CTCFL CTLA4 CTNNB1 CTNND1 CTRB2 CTSB CTSL CUL1 CUL4A CUL5 CWH43 CX3CR1 CXCL1 CXCL10 CXCL12 CXCL14 CXCL5 CXCL8 CXCR1 CXCR2 CXCR3 CXCR4 CXCR5 CYB5A CYBB CYCS CYLD CYP17A1 CYP19A1 CYP1A1 CYP1A2 CYP1B1 CYP24A1 CYP27B1 CYP2A13 CYP2A6 CYP2C19 CYP2D6 CYP2E1 CYP3A4 CYP3A5 DAB2IP DAPK1 DCK DCLK3 DCN DCTN1 DDB2 DDI1 DDIAS DDR1 DDR2 DDX10 DDX5 DEK DEPDC1B DEUP1 DHDH DHFR DIABLO DICER1 DIP2C DKK1 DKK3 DLEC1 DLG1 DLGAP2 DLK1 DLL3 DLX6 DMAP1 DMBT1 DMD DMPK DMTF1 DNAH8 DNAI7 DNASE1L3 DNM1L DNMT1 DNMT3A DNMT3B DOCK1 DOK1 DOK2 DOK3 DPP9 DPPA4 DPYD DPYSL5 DRD2 DRD4 DROSHA DSP DTX1 DUS2 DUSP1 DUSP3 DVL1 DVL2 DYNC2H1 DYRK1B E2F1 E2F2 E2F3 E2F5 E2F6 E2F7 E2F8 EAF2 ECT2 EDN1 EED EEF2 EEF2K EFEMP1 EFNB2 EFNB3 EGF EGFL7 EGFR EGR1 EHMT2 EIF2AK2 EIF2AK3 EIF3A EIF3E EIF4E EIF4EBP1 ELANE ELAVL1 ELAVL2 ELAVL4 ELN EML4 EMX2 ENG ENO1 ENO2 ENPP2 EP300 EPAS1 EPB41L1 EPB41L3 EPCAM EPHA2 EPHA3 EPHA5 EPHA7 EPHB3 EPHB4 EPHB6 EPHX1 EPHX2 EPN1 EPOR ERBB2 ERBB3 ERBB4 ERCC1 ERCC2 ERCC3 ERCC4 ERCC5 ERCC6 EREG ERG ERGIC3 ESR1 ESR2 ETS2 EVPL EXO1 EXOC8 EXT1 EXT2 EYA1 EYA3 EYA4 EZH2 EZR F13B F2RL3 F3 FABP4 FADD FAM13A FAM168A FANCA FANCF FAS FASLG FASN FBLN2 FBN2 FBXO3 FBXO5 FBXO6 FBXW7 FCGBP FCGR3A FCHO2 FEN1 FER FGA FGF10 FGF2 FGF20 FGF21 FGF5 FGF9 FGFR1 FGFR2 FGFR3 FGFR4 FGL1 FHIT FLI1 FLT1 FLT3 FLT4 FN1 FNTA FNTB FOLR1 FOS FOSB FOSL2 FOXA1 FOXA2 FOXC1 FOXK2 FOXL2 FOXM1 FOXO1 FOXO3 FOXP2 FOXP3 FOXP4 FPGS FPR1 FRS2 FSCN1 FST FUBP1 FUT4 FYN FZD1 FZD2 FZD4 GAB1 GABRA3 GADD45A GADD45B GADD45G GAPDH GART GAST GATA2 GATA3 GATA6 GC GCLC GCLM GDF15 GDNF GFAP GGH GGPS1 GHR GIMAP6 GIPC2 GIPR GJA1 GJB1 GJB5 GLI1 GLRA1 GLRA2 GLRA3 GLRB GNAI1 GNAI3 GNAS GNAT3 GNAZ GNB5 GP1BA GPAT3 GPC2 GPC5 GPR37 GPRC5A GPSM2 GPX1 GPX2 GPX3 GPX4 GRB14 GRB7 GRIK2 GRIK3 GRM8 GRP GRPR GSDME GSK3A GSK3B GSN GSTA1 GSTA4 GSTM1 GSTM2 GSTM3 GSTP1 GSTT1 GTSE1 GZMB H1-0 HAS1 HAVCR2 HBA2 HBB HBEGF HCK HCN4 HDAC1 HDAC2 HDAC3 HDAC6 HDAC9 HDGF HERC2 HES1 HEY1 HGF HIBCH HIF1A HILPDA HIP1 HIPK2 HJURP HK2 HLA-A HLA-B HLA-DQA1 HLA-G HLF HMGA1 HMGA2 HMGB1 HMOX1 HNF4G HNRNPA2B1 HNRNPU HOOK3 HOPX HOXA9 HOXB9 HOXC13 HP HPGD HPRT1 HPSE HRAS HRH1 HRH2 HSD17B1 HSF1 HSP90AA1 HSP90B1 HSPA1A HSPA4 HSPA5 HSPA8 HSPB1 HSPB3 HTATIP2 HTRA1 HTRA3 HUS1 HYAL2 HYKK ICAM1 ICAM2 ICAM3 ID1 ID2 ID3 IDH1 IDH2 IDO1 IDS IER2 IFI27 IFNA1 IFNA2 IFNA4 IFNA5 IFNA6 IFNA7 IFNA8 IFNAR1 IFNAR2 IFNB1 IFNG IFNGR2 IFRD2 IGBP1 IGF1 IGF1R IGF2 IGF2BP3 IGF2R IGFBP1 IGFBP2 IGFBP3 IGFBP5 IKBKB IKBKG IL10 IL10RA IL11 IL12A IL12B IL13 IL15 IL16 IL17A IL18 IL1A IL1B IL1R1 IL1R2 IL1RN IL2 IL24 IL25 IL2RA IL2RB IL2RG IL3 IL33 IL4 IL4R IL5 IL6 IL6R IL7R ILK ING1 ING5 INHBA INHBB INHBC INHBE INSM1 INSR INTS6 IQANK1 IQGAP3 IQSEC1 IRAK2 IREB2 IRF1 IRF7 IRS1 IRS2 IRS4 IST1 ITCH ITGA11 ITGA2 ITGA2B ITGA3 ITGA5 ITGA6 ITGA9 ITGAE ITGAV ITGB1 ITGB3 ITGB4 ITPR2 ITPR3 JAG1 JAK1 JAK2 JAK3 JMY JUN JUNB JUND JUP KCNE1 KCNE4 KCNJ8 KDM1A KDR KEAP1 KHSRP KIF21A KIF5B KIT KITLG KLF2 KLF4 KLF6 KLK1 KLK2 KMT2A KMT2D KRAS KRT18 KRT19 KRT20 KRT5 KRT7 KRT8 KSR2 LAMA1 LAMA4 LAMA5 LAMB1 LAMB3 LAMC1 LAMC2 LAMC3 LAT LATS1 LATS2 LBP LCK LCORL LCP2 LDLR LECT2 LEF1 LELP1 LEP LFNG LGALS1 LGALS3 LGALS3BP LIFR LIG1 LIG3 LIG4 LIMD1 LIMK1 LIMK2 LIPF LMNA LMNTD1 LMTK2 LOX LOXL2 LPL LPP LRAT LRP1B LRP2 LRP6 LRRC56 LRRC59 LSM1 LTA LTBP1 LTBP3 LTBP4 LY6K LYRM9 MACC1 MACIR MAD1L1 MAEA MAF MAGEA1 MAGEA3 MAGEA4 MAGEC1 MAGEC2 MAP2K1 MAP2K2 MAP2K4 MAP2K7 MAP3K2 MAP3K8 MAP4K4 MAPK1 MAPK10 MAPK14 MAPK3 MAPK8 MAPK9 MAPKAPK3 MARCKS MAX MBD1 MBD2 MBD3 MBD4 MBL2 MBP MCC MCL1 MCM3 MCPH1 MDM2 MED12 MED19 MEN1 MET METTL13 METTL3 MFAP1 MFAP3 MFAP4 MFNG MGMT MIF MKI67 MLF1 MLH1 MLH3 MMAA MMP1 MMP10 MMP11 MMP12 MMP13 MMP14 MMP19 MMP2 MMP3 MMP7 MMP8 MMP9 MN1 MOG MPL MPO MPP1 MS4A1 MSH2 MSH3 MSH4 MSH5 MSH6 MSLN MSR1 MSRA MST1R MT3 MTA1 MTAP MTDH MTHFD1 MTHFR MTNAP1 MTNR1B MTOR MTR MTRR MUC1 MUC16 MUC3A MUC4 MUC5AC MUC5B MUC6 MUTYH MVP MXRA5 MYB MYC MYCL MYCN MYD88 MYEF2 MYH1 MYH10 MYH13 MYH3 MYH4 MYH8 MYL1 MYO18B NAA80 NAGS NANOG NAPSA NAT1 NAT2 NBN NCAM1 NCOA3 NCOR1 NDRG1 NDUFC2 NECTIN4 NEDD8 NEIL3 NEK1 NEK10 NEK2 NF1 NFE2L2 NFIB NFKB1 NFKBIA NFYA NGEF NID2 NIM1K NISCH NKX2-1 NLRP3 NMB NMBR NME1 NNAT NNMT NOD2 NOP2 NOS2 NOS3 NOTCH1 NOTCH2 NOTCH3 NOVA1 NPC1 NPM1 NPPA NPRL2 NQO1 NR1H2 NR1I2 NR3C1 NRAS NRG1 NRG3 NRG4 NRK NRP1 NTRK1 NTRK2 NTRK3 NTS NUCLEOLIN OGG1 OPRM1 OSMR OTC OTUD5 OXTR P2RX7 P2RY2 P2RY8 PAK1 PAK6 PALB2 PAQR3 PARD6A PARN PARP1 PAX8 PAX9 PCBP1 PCBP4 PCLAF PCM1 PCNA PDCD1 PDCD4 PDE1A PDE1C PDE3B PDGFB PDGFRA PDGFRB PDK1 PDLIM4 PDPK1 PEBP1 PECAM1 PGAM1 PGBD3 PGGT1B PGR PHB1 PHF20L1 PHGDH PHLDA2 PIK3C3 PIK3CA PIK3CB PIK3CD PIK3CG PIK3R1 PIK3R2 PIK3R3 PIM1 PIN1 PIP PKM PKP1 PKP2 PKP4 PLA2G2A PLAG1 PLAU PLAUR PLBD1 PLCG1 PLCG2 PLG PLK1 PLSCR4 PMAIP1 PNO1 POLB POLD1 POLI POLK POLR1B POLR1C POLR1G POMC POMK PON1 POSTN POT1 POU5F1 PPARG PPBP PPIA PPIE PPM1D PPP1R13L PPP2R1A PPP2R1B PPP2R2A PPP6C PRAME PRC1 PRDM14 PRDX1 PRDX6 PREP PRKAA1 PRKACA PRKCA PRKCB PRKCE PRKCG PRKCI PRKDC PRKN PRMT1 PRMT5 PROC PROM1 PROX1 PRR11 PRR13 PSAT1 PSG2 PSMA1 PSMA4 PSMD1 PSMD3 PSMD8 PSME2 PSME3 PSMF1 PTCH1 PTEN PTGER4 PTGES PTGIS PTGS1 PTGS2 PTHLH PTK2 PTK2B PTMA PTPN11 PTPN13 PTPRC PTPRD PTPRG PTPRS PTPRT PTRH2 PTX3 PXN PYCARD RAB10 RAB14 RAC1 RAC2 RACK1 RAD17 RAD21 RAD23B RAD50 RAD51 RAD52 RAD9A RAF1 RAG2 RALB RALBP1 RAMP2 RANBP9 RARA RARB RARS1 RASA3 RASSF1 RASSF5 RASSF8 RB1 RBL1 RBM38 RBM5 RBM6 RBM7 RCHY1 RCVRN RECK REL RELA RELB RELN RET REV1 REV3L RFC2 RFC3 RFC5 RGS17 RGS6 RGS7 RGS9 RHEB RHOA RHOB RHPN2 RICTOR RIF1 RIMS2 RIN3 RIOX1 RIOX2 RIT1 RNASET2 RNF34 RNF7 RNH1 ROBO1 ROBO3 ROCK1 ROS1 RPN1 RPS6KA6 RPS6KB1 RPSA RPTN RRAD RRAGB RRAGC RRAGD RRAS RRM1 RRM2 RTEL1 RUNX1T1 RUNX2 RUNX3 RXRA RXRB RXRG RYR2 S100A13 S100A2 S100A4 S1PR1 SAA1 SAT1 SATB1 SATB2 SCGB1A1 SCGB2A2 SCGB3A1 SCMH1 SCN4A SCN5A SCO2 SCUBE3 SDC4 SECISBP2L SELE SELENBP1 SELENOF SELENOP SELENOS SELP SEMA3B SEMA3F SERPINA1 SERPINA3 SERPINB3 SERPINB5 SERPINE1 SERPINF1 SERPING1 SET SETD2 SEZ6L SEZ6L2 SF3A3 SF3B2 SFRP1 SFTPA1 SFTPA2 SFTPB SFTPC SFTPD SFXN1 SGIP1 SHC1 SHH SHMT2 SHOX2 SIDT2 SIRT1 SIRT3 SIRT6 SIX1 SIX2 SKI SKP1 SKP2 SLC19A1 SLC1A5 SLC22A10 SLC29A1 SLC2A1 SLC2A3 SLC34A2 SLC38A9 SLC3A2 SLC4A1AP SLC67A1 SLC6A3 SLC7A5 SLCO1B3 SLFN11 SLIT2 SLMAP SMAD2 SMAD3 SMAD4 SMAD7 SMAD9 SMARCA2 SMARCA4 SMARCC1 SMC2 SMIM31 SMO SNAI1 SNAI2 SND1 SNIP1 SOCS1 SOCS3 SOD1 SOD2 SOD3 SOS1 SOS2 SOX1 SOX11 SOX2 SOX30 SOX4 SOX7 SOX9 SP1 SP3 SPAAR SPAG5 SPAG9 SPARC SPOP SPP1 SPRY2 SPRYD4 SQSTM1 SRC SRPK1 SRSF1 SST SSTR2 SSX1 STAG3 STAT1 STAT2 STAT3 STAT5A STAT6 STIL STIM1 STK11 STK31 STK33 STK36 STK4 STMN1 STN1 STUB1 SULT1A1 SUSD2 SYK SYP SYT2 SYT8 SYT9 TAF1L TAF3 TAOK3 TAP1 TATDN1 TBCA TBCC TBCE TBX2 TBX3 TBX5 TCEAL7 TCF7 TCF7L2 TCIM TEK TEP1 TERF1 TERF2 TERT TEX12 TEX15 TF TFAP2A TFG TFPI2 TFRC TGFA TGFB1 TGFB2 TGFB3 TGFBI TGFBR1 TGFBR2 TGIF2 TGM1 THBD THBS1 THBS2 THY1 TIA1 TIMELESS TIMP1 TIMP2 TIMP3 TINCR TK1 TKT TLCD3A TLE1 TLR2 TLR3 TLR4 TLR6 TLR9 TMEM132D TMEM135 TMEM45A TMOD3 TNC TNF TNFRSF10A TNFRSF10B TNFRSF10D TNFRSF1A TNFSF10 TNKS TNNI1 TNNI2 TNNT2 TNNT3 TOB1 TOP1 TOP1MT TOP2A TP53 TP53BP1 TP53BP2 TP63 TP73 TPBG TPM4 TPR TPTE TPX2 TRAF1 TRAF2 TRAF3 TRAF4 TRAF6 TREM2 TREX1 TRIB1 TRIM28 TRIP13 TRMT11 TRMU TRPC4 TRPM6 TRPV3 TRRAP TSC1 TSC2 TSHR TSPYL2 TTBK1 TTBK2 TTC5 TTF1 TTK TTN TTR TUBA1B TUBA4B TUBB TUBB1 TUBB3 TUG1 TUSC1 TUSC2 TUT1 TWIST1 TXN TYK2 TYMP TYMS TYRP1 U2AF1 UBA7 UBC UBN1 UCHL1 UCHL3 UGDH UGT1A1 UGT1A7 UGT2B17 UQCC4 USF2 USP18 USP7 USP8 VAV2 VAV3 VCAM1 VDAC1 VDR VEGFA VEGFB VEGFC VEGFD VHL VIM VLDLR VTCN1 VTI1A WEE1 WFDC2 WIF1 WNK3 WNT1 WNT3A WNT5A WNT7A WNT8B WRAP53 WRN WT1 WWOX WWP1 WWTR1 XIAP XPA XPC XRCC1 XRCC2 XRCC3 XRCC4 XRCC5 XRCC6 XRN2 YAP1 YBX1 YWHAE YWHAZ YY1 ZBED3 ZBTB17 ZDBF2 ZEB1 ZIC2 ZMYND10 ZNF350 ZNF461 ZNF462 ZNF793 ZP1
Column: ao5c00914_si_002.xlsx-S2-Lung_cancer-targets-Unnamed_2

Genes (450): ABCB1 ABCC1 ABCC2 ABCC9 ABCG2 ABL1 ACE ACHE ADA ADAM17 ADCY1 ADH1A ADH1B ADRB1 ADRB3 AGER AGTR1 AHR AKR1A1 AKR1B10 AKR1C1 AKR1C3 AKT1 ALB ALDH1A1 ALDH2 ALK ALOX5 ANPEP AOC3 APEX1 APOB ARG1 ASF1A ATIC ATM ATR AURKA AURKB AXL BCL2 BCL2L1 BIRC2 BLK BLM BMX BRAF BRSK1 BTK CA12 CA9 CAMK4 CASP1 CASP3 CASP6 CASP7 CASP8 CASP9 CASR CAT CBR1 CCKBR CCL2 CCNA1 CCNA2 CCNC CCND3 CCNE2 CCR2 CCR3 CCR4 CDC25A CDK1 CDK2 CDK4 CDK5 CDK6 CDK9 CEL CES1 CETP CHEK1 CHEK2 CHRNA3 CHUK CMA1 COMT CREB1 CREBBP CSF1R CSF2 CSNK1A1 CSNK2A1 CTNNB1 CTSB CTSL CX3CR1 CXCR1 CXCR2 CXCR3 CYP17A1 CYP19A1 CYP1A1 CYP1A2 CYP1B1 CYP24A1 CYP2A13 CYP2A6 CYP2C19 CYP2D6 CYP3A4 DAPK1 DDX3X DHFR DNMT3B DPYD DRD2 DRD4 DUSP3 DYRK1B EGFR EIF2AK3 ELANE ELAVL1 EP300 EPHA1 EPHA2 EPHA3 EPHA4 EPHA5 EPHA6 EPHA7 EPHA8 EPHB1 EPHB2 EPHB3 EPHB4 EPHX1 EPHX2 ERBB2 ERCC1 ERCC4 ERCC5 ESR1 ESR2 EZR F2RL3 F3 FABP4 FGFR1 FGR FLT1 FLT3 FLT4 FOS FOXC1 FOXO1 FTO FUT4 FYN GATA3 GGPS1 GLI1 GRIA1 GRM1 GRM2 GRM4 GRM5 GRM6 GSK3A GSK3B GSTA1 GSTP1 HCK HDAC1 HDAC2 HDAC3 HDAC4 HDAC5 HDAC6 HDAC7 HDAC8 HDAC9 HIBCH HIF1A HMOX1 HPSE HRH1 HRH2 HRH3 HRH4 HSD17B1 HSP90AA1 HSP90B1 HSPA1A HSPA4 ICAM1 IDH1 IDO1 IGF1R IGF2R IGFBP1 IGFBP2 IGFBP3 IGFBP5 IKBKB IKBKG IL2 IL4 IL6 ILK INSR ITK JAK1 JAK2 JAK3 JUN KAT2B KCNE1 KCNK2 KCNK3 KCNK9 KDM1A KDM4A KDM5B KDM5C KDM6A KDM6B KDR KIF11 KIT KLF5 KLK5 LCK LDHA LDLR LIG1 LIMK1 LOXL2 LPAR5 LYN MAP2K1 MAP2K7 MAP3K8 MAPK1 MAPK10 MAPK14 MAPK3 MAPK8 MAPK9 MAX MBD2 MCL1 MDM2 MELK MET MGAM MIF MITF MKNK1 MMP1 MMP12 MMP13 MMP14 MMP16 MMP2 MMP3 MMP7 MMP8 MMP9 MPO MSH2 MSH3 MSRA MTNR1B MTOR MTRR MYC NAT1 NDUFC2 NEK1 NEK2 NFE2L2 NFKB1 NISCH NLRP1 NLRP3 NOD2 NOS2 NOS3 NOX1 NOX4 NQO1 NR1H3 NR1H4 NR1I2 NR3C1 NR4A1 NTRK1 NUAK1 OPRM1 OXTR P2RX7 P4HA1 PAK1 PAK4 PARP1 PARP2 PAX8 PDE1B PDE3B PDE5A PDGFRB PDK1 PDPK1 PGK1 PGR PIK3CA PIK3CB PIK3CD PIK3CG PIK3R1 PIM1 PIN1 PKM PLA2G2A PLAU PLK1 POLB POLI PON1 POT1 PPARG PREP PRKACA PRKCA PRKCB PRKCE PRKCG PRKDC PRMT5 PTGER4 PTGES PTGS1 PTGS2 PTK2 PTK2B PTK6 PTPN11 PTPRC PTPRF PTPRS QRFPR RAC1 RAF1 RARA RARB RARG RCHY1 RELA RET RHOA RHOB RIPK2 ROCK1 ROCK2 ROS1 RPS6KB1 RXRA RXRB RXRG S1PR1 S1PR3 SAT1 SCN1A SCN2A SCN3A SCN4A SCN5A SCN8A SCN9A SELE SELP SERPINE1 SGK1 SIRT1 SLC29A1 SLC2A1 SLC2A3 SLC6A3 SMAD3 SOD1 SOD3 SPHK1 SRC SRPK1 STAT1 STAT3 STAT5A STAT6 SULT1A1 SYK TAAR1 TAOK3 TBK1 TEK TERF1 TERT TGFBR1 TINF2 TK1 TLR4 TLR7 TLR9 TNF TNFRSF1A TNKS TNNI3 TNNT2 TOP1 TOP2A TP53 TRPA1 TRPM2 TRPM5 TRPM8 TRPV1 TRPV3 TRPV4 TSHR TTK TTR TUBB1 TUBB3 TXK TYK2 TYMP TYMS UGT1A1 UGT1A7 UGT2B17 VDR VEGFA VHL WEE1 WNT3A WRN XDH XIAP XPO1
Column: ao5c00914_si_002.xlsx-S3-Overlapped_genes-Unnamed_2

Paper: PMC12177749
